Source: Rummagene, which extracts columns of genes from supplementary tables. Genes are given as human symbols even where the study used another organism, and not in the table's order.

Genes (14): ADORA2B, WNT2, H3C6, EBF1, PDXK, ESX1, MKRN3, SMOC2, FGF18, GATA4, PPARGC1A, PTPRN2, NTN1, IRS1
Column: KEPI_17_2111751.nxml--Gene_Name
Caption: candidates were selected based on previous evidence of perturbation of placental methylation or expression (**Table 3**)  Summary of 14 candidate genesRole in placenta development?HIST1H3EPTPRN2SMOC2EBF1NTN1PDXKADORA2BGATA4IRS1PPARGC1AWNT2ESX1FGF18MKRN3

Paper: PMC9665155
